Paper: PMC12159251
Gene lists read by software from the paper's tables and supplementary files (Rummagene). Names were converted to human gene symbols, whatever the organism studied; row order is not kept.

Column: HEM3-9-e70150.nxml-Table_3-Gene; HEM3-9-e70150-s002.xlsx-S3-Unnamed_6
Genes (15): SASH3 CLPB LCP1 GINS4 BLM SAMD9 SRP72 RPL18 GINS1 VPS13B ADA2 CARD11 TONSL WAS TAFAZZIN

Column: HEM3-9-e70150-s002.xlsx-S1-Unnamed_2
Genes (10): WAS VPS13B TAFAZZIN RPL18 SASH3 SAMD9 CARD11 LCP1 SRP72 GINS4
